Source: Rummagene, which extracts columns of genes from supplementary tables. Genes are given as human symbols even where the study used another organism, and not in the table's order.

Genes (10): F11 F10 F2 F3 F8 F9 F5 F7 F12 ATP5PF
Column: BMRI2019-2382563.nxml--Formulation_code
Caption: were passed through different stress conditions, namely, heating-cooling cycle, freeze thaw cycle, and centrifugation (**Table 2**)  NE formulation composition and physical screening studiesSurfactantF1F2F3F4F5F6F7F8F9F10F11F12F13F14F15F16

Paper: PMC6487130
